Gene lists read by software from the paper's tables and supplementary files (Rummagene). Names were converted to human gene symbols, whatever the organism studied; row order is not kept.

Genes (57): SOCS1 PRKACA ACADVL GPAT2 PRKCI PIK3CB BRAF ACADS AKR1B1 FOXO1 HADH MGLL ELK1 FASN HADHB DGKQ MKNK1 SOS1 ACAA2 PPP1R3B PYGL EHHADH SHC1 TSC1 CALML3 SOS2 CALM1 PRKAB2 ADH6 PDE3B RPTOR LIPG CPT1A ALDH3A2 PRKAG2 DGKB PHKA2 HK2 ACOX1 CRKL PIK3R2 GCDH GK EIF4E2 AGPAT4 PPP1CB PRKACB MAP2K1 DGKG PPP1R3C CRK ADH4 GLA IKBKB PDPK1 CPT1C ECI1
Column: JCMM-25-367-s006.xlsx-Sheet1-Unnamed_1
Caption: gene‐pathway regulatory networks were constructed based on the GSEA analysis (Figure 6B,D and Table **S3**)  Table S3  Click here for additional data file

Genes (49): PPP1R3B PCYT2 ALDH3A2 CHKB ETNK2 CRK GLA PTDSS2 SHC1 PLA2G4B PRKCI SOCS1 GRB2 PDPK1 SOS2 PLA2G1B ALDH7A1 SOS1 AGPAT2 FOXO1 LCAT PLA2G15 PRKACA KRAS ELK1 PPP1CB RPTOR GPD1L PIK3R1 PHKB CRKL PRKAG2 MKNK1 PRKACB GK AGPAT4 DGAT1 PRKAB2 PPP1R3C GPAT2 ADPRM CRLS1 LIPG DGKQ PIK3CB PISD AKR1A1 PDE3B DGKB
Column: JCMM-25-367-s006.xlsx-Sheet1-Unnamed_4
Caption: gene‐pathway regulatory networks were constructed based on the GSEA analysis (Figure 6B,D and Table **S3**)  Table S3  Click here for additional data file

Paper: PMC7810939
